Paper: PMC8967035 (part 1 of 10)
Source: Rummagene, which extracts columns of genes from supplementary tables. Genes are given as human symbols even where the study used another organism, and not in the table's order.

Column: pone.0262378.s012.xlsx-3D-ATAC-seq_Mapped_Genes; pone.0262378.s012.xlsx-3D-Unnamed_1
Caption: Source data for Fig 3.(XLSX)  Click here for additional data file
Genes (109): ACP3, ADIPOR1, AK1, AKAP1, ANKRD50, AZGP1, BCL2L15, CASZ1, CATSPERB, CCNG2, CCR3, CDC50B, CDCP1, CFAP44, CFAP92, CHAD, CLGN, CLU, CORO2A, CPNE4, CYB5R1, CYP3A43, CYP3A7, CYP4B1, CYP4X1, DCAF10, DDI2, ECT2, EFS, ELF3, ESR1, EYA1, FAAH, FAM221B, FOXI1, GABRP, GATA2, GLE1, HOXB4, HOXB5, HOXB6, HOXB7, HSD17B11, INPP5A, KDM5B, KIF15, LAD1, LPAR6, LRBA, LRRC15, LRRC26, METTL18, MPDZ, MYC, N4BP3, NAA50, NDUFAF6, NVL, ODF2, OSBPL5, PARVA, PHEX, PITX2, PLEKHF2, POLB, PPP6C, PRELID2, PRLR, PRPS2, PRRC1, PTPRH, RABIF, RBM47, SACK1A, SCARA3, SCYL3, SEC16A, SET, SETMAR, SH3RF2, SIDT1, SIX1, SIX4, SLC12A2, SLC19A2, SLC25A25, SMIM14, SPDEF, SPICE1, SPTSSB, ST6GALNAC6, STC2, STMND1, SYT7, TH, TIPRL, TMEM158, TMEM210, TMEM238, TMSB4X, TPRG1, TPRN, TRIM14, TSPAN1, UBE2T, VPS37B, VPS37C, ZDHHC3, ZDHHC5

Column: pone.0262378.s012.xlsx-3D-H3K27ac_Mapped_Genes
Caption: Source data for Fig 3.(XLSX)  Click here for additional data file
Genes (2175): A1CF, A2ML1, A4GALT, AAR2, AARD, AASDH, ABAT, ABCA12, ABCA3, ABCB11, ABCC11, ABCC3, ABCC5, ABCC6, ABCC8, ABCG5, ABCG8, ABHD12B, ABHD14A-ACY1, ABHD14B, ABHD17C, ABLIM2, ABO, ABRACL, ABTB3, ACAD10, ACADS, ACADSB, ACADVL, ACAP2, ACBD3, ACBD4, ACER2, ACOT4, ACOT6, ACOT7, ACOT9, ACOX1, ACRBP, ACSBG1, ACSF2, ACSM2A, ACSM2B, ACSM5, ACTL10, ACTL6A, ACTR2, ACY1, ADAM11, ADAM15, ADAM17, ADAMTS17, ADAR, ADAT2, ADAT3, ADCY5, ADCY9, ADIPOR1, ADM2, ADPRHL1, ADRA2C, AFF3, AFMID, AGAP2, AGAP3, AGBL2, AGMAT, AGO2, AGPAT2, AGXT, AHR, AIF1L, AIFM3, AKAP6, AKR1A1, AKR1E2, AKT1, ALCAM, ALDH1A3, ALDH3B1, ALDH3B2, ALG3, ALOX12, ALPK3, ALS2CL, AMFR, AMN, AMZ1, ANGPTL4, ANGPTL6, ANKDD1A, ANKEF1, ANKLE1, ANKRD27, ANKRD37, ANKRD65, ANO7, ANO9, ANP32A, ANXA11, ANXA4, AOC1, AP1M2, APC2, APMAP, APOBEC3B, APOC2, APOC4, APOD, APOE, APOF, APOL4, APOM, AQP2, AQP6, AQP7, ARC, ARF1, ARFGAP3, ARFIP1, ARG2, ARHGAP27, ARHGAP32, ARHGAP39, ARHGAP4, ARHGAP8, ARHGAP9, ARHGDIG, ARHGEF10, ARHGEF16, ARHGEF19, ARHGEF2, ARHGEF37, ARHGEF38, ARID3A, ARID5A, ARL11, ARMC12, ARMC9, ARPC2, ARRB1, ARRDC2, ARSD, ARTN, ARVCF, AS3MT, ASAP3, ASCL2, ASCL5, ASF1B, ASGR1, ASH1L, ASIC1, ASIC4, ASL, ASPA, ASPDH, ASTL, ATCAY, ATF6B, ATG9B, ATL1, ATN1, ATOH8, ATOX1, ATP1A2, ATP1A3, ATP1B2, ATP2A3, ATP6V0A4, ATP6V0E2, ATP6V1F, ATP6V1G1, ATP6V1G2, ATP8B1, ATP8B3, ATRNL1, AUNIP, AURKB, B3GALT2, B3GNT3, B3GNT5, B4GALNT4, B4GALT3, BACE2, BAD, BAIAP2L1, BAIAP2L2, BARHL1, BATF, BAZ1A, BCAM, BCAN, BCL10, BCL11B, BCL2L12, BCL3, BCO1, BDH1, BDKRB1, BEGAIN, BEND3, BHLHE40, BICD2, BID, BIK, BIRC5, BLMH, BMF, BMP8B, BNC1, BNIP3L, BOK, BOP1, BPIFB2, BRCA1, BRI3BP, BRSK1, BSG, BSN, BSPRY, BST2, BTBD19, BTNL8, BTRC, BUB1B, BZW1, C10orf62, C10orf90, C12orf76, C16orf89, C19orf84, C1QL1, C1R, C1RL, C1S, C1orf21, C1orf210, C22orf39, C2CD4A, C2CD4C, C2orf15, C3, C4BPB, C4orf50, C5AR2, C6orf132, C8G, CAB39L, CABP1, CABP4, CABYR, CACHD1, CACNA1A, CACNA1B, CACNA1H, CACNA2D2, CACNG8, CALB2, CALCR, CALM1, CALML4, CALML5, CAMK2A, CAMK2G, CAMK2N1, CAMK2N2, CAMKK1, CAMKV, CANT1, CAPG, CAPN12, CAPN15, CAPN7, CAPN9, CAPS, CARD11, CARD9, CASP10, CASP14, CASZ1, CATIP, CATSPERB, CAV1, CAV2, CBLC, CBX6, CCDC102A, CCDC110, CCDC125, CCDC13, CCDC152, CCDC154, CCDC177, CCDC183, CCDC184, CCDC6, CCDC74A, CCDC78, CCDC8, CCDC86, CCDC88C, CCDC92, CCL22, CCL26, CCNB2, CCND1, CCNE1, CCNF, CCNI2, CCNJL, CCNO, CCR3, CCR7, CCT3, CD164L2, CD22, CD24, CD55, CD63, CD70, CD74, CD81, CDA, CDC20, CDC42EP5, CDC45, CDC50B, CDC6, CDCA7L, CDH1, CDH11, CDH16, CDH17, CDH22, CDH23, CDH3, CDHR2, CDHR5, CDK5R2, CDYL, CDYL2, CEACAM5, CEACAM6, CEACAM7, CEACAM8, CEBPA, CEBPB, CELF5, CEMIP, CEND1, CENPA, CENPN, CENPV, CEP72, CEP85, CEP97, CERK, CERS4, CERS6, CFAP44, CFAP46, CFAP92, CFD, CGB7, CGRRF1, CHCHD10, CHD1, CHGA, CHI3L2, CHKA, CHMP4C, CHRM1, CHRNB1, CHRNB2, CHST10, CHST11, CHST15, CHST3, CHST5, CHST6, CHST8, CIB3, CILP, CIMAP1B, CIMAP3, CIRBP, CIROZ, CISH, CITED4, CKAP5, CKS1B, CLCF1, CLCN6, CLDN11, CLDN4, CLDN7, CLEC3A, CLEC7A, CLIC1, CLIP3, CLIP4, CLK4, CLMN, CLPSL1, CLPSL2, CLSTN1, CLSTN3, CMBL, CMIP, CMYA5, CNDP2, CNFN, CNGA3, CNIH2, CNKSR1, CNN2, CNOT11, CNR2, CNTFR, CNTN2, COA3, COG2, COG8, COL11A1, COL16A1, COL17A1, COL1A1, COL23A1, COL5A1, COL6A1, COL7A1, COL8A2, COLGALT1, COLGALT2, COMMD7, COMMD9, COPA, COPG1, COQ9, CORO1B, CORO2B, COX6C, CPAMD8, CPB1, CPE, CPEB3, CPEB4, CPLX2, CPNE4, CPNE5, CPPED1, CRABP1, CRABP2, CRACR2B, CRAT, CREB3, CREB3L1, CREB3L4, CROT, CSK, CSTA, CTNNBIP1, CTNND1, CTNND2, CTSA, CTSD, CTSE, CTSF, CTSV, CTU1, CUBN, CUX2, CX3CL1, CXCL14, CXCL16, CXCL17, CYB5R1, CYP17A1, CYP1A2, CYP2A6, CYP2A7, CYP2B6, CYP2D6, CYP2D7, CYP2E1, CYP2S1, CYP3A4, CYP3A7, CYP4B1, CYP4F11, CYP4F12, CYP4F2, CYP4F22, CYP4F3, CYP4F8, CYP4X1, CYP4Z1, CYS1, CYSTM1, DAB2IP, DACT3, DAGLA, DAND5, DAPK2, DAZAP1, DBNDD2, DCAF10, DCAF11, DCAF5, DCAKD, DCST1, DCST2, DCTN3, DCXR, DDB1, DDI2, DDX11, DDX59, DECR2, DEDD, DEF6, DEMA1, DENND2A, DENND5B, DEXI, DGAT1, DGKG, DHRS2, DHRS3, DHX37, DHX58, DIP2C, DLG3, DLK1, DLK2, DLL3, DLX2, DLX3, DMBX1, DMKN, DMRT1, DNAAF9, DNAH14, DNAH5, DNAJB5, DNAJC10, DNAJC12, DNAJC18, DNAJC6, DNPEP, DNTTIP1, DOCK6, DOK1, DOK4, DOK7, DPF3, DPYSL4, DPYSL5, DRC7, DRC9, DSCAML1, DSP, DTL, DTNB, DTX2, DUSP2, DUSP3, DUSP4, DYDC2, DYNC2LI1, E2F2, E2F4, EBI3, ECH1, ECI2, ECT2, EDEM2, EDEM3, EEIG1, EFCC1, EFNA2, EFNA3, EFNA4, EFS, EGR1, EIF2AK1, EIF2AK4, EIF2B2, EIF2B5, EIF2S3, EIF4G1, ELAVL3, ELFN2, ELL3, ELOVL1, ELP2, EMILIN1, EMP3, EMX1, ENAH, ENHO, ENO1, ENO2, ENTPD6, EOLA1, EPCAM, EPHA1, EPHA10, EPHA2, EPHB3, EPN2, EPOR, EPS8L1, EPS8L2, ERBB2, ERBB3, ERGIC1, ERV3-1, ESRP1, ESRP2, ETHE1, ETS2, ETV3, ETV4, ETV6, EVA1B, EVL, EVPL, EXOC3L4, EYA2, F2, F2RL1, FA2H, FAAH, FADS1, FADS2, FADS3, FADS6, FAHD1, FAHD2B, FAIM2, FAM110A, FAM111B, FAM120A, FAM120AOS, FAM174B, FAM178B, FAM20B, FAM20C, FAM221B, FAM222A, FAM3B, FAM47E, FAM89A, FANCE, FANCI, FARP2, FASN, FAT2, FBLIM1, FBLN1, FBN3, FBP1, FBXL16, FBXL6, FBXO10, FBXO16, FBXO17, FBXO27, FBXO41, FBXO45, FCGBP, FCHSD1, FCSK, FDPS, FDXR, FER1L5, FES, FFAR2, FGD3, FGFBP3, FGFR2, FIRRM, FKBP10, FKBP4, FKBP5, FKBP6, FLAD1, FLRT1, FLVCR2, FMNL1, FMO5, FMOD, FNDC5, FOLH1, FOLR1, FOXA3, FOXC2, FOXF1, FOXI3, FOXK2, FOXN1, FOXO6, FOXRED2, FRMD6, FSCN2, FSD1, FTCD, FTO, FUT1, FUT3, FUZ, FXYD3, FXYD6, FYTTD1, FZD3, FZD9, G6PC1, GABARAP, GAD1, GAL, GAL3ST2, GALC, GALE, GALM, GALNT6, GALNT9, GAMT, GAN, GARIN1B, GARNL3, GATA2, GBP3, GCK, GCKR, GDE1, GDI2, GDPD5, GFAP, GFRA1, GGCT, GGT1, GGT6, GHDC, GHR, GJB2, GJC3, GK5, GLB1L2, GLOD4, GLRX3, GLTP, GLYCTK, GMPR, GNA12, GNA14, GNA15, GNAI2, GNAO1, GNAT1, GNB1L, GNB3, GNL3, GNLY, GNPTG, GOLGA2, GOLPH3, GOLT1A, GP2, GPATCH4, GPHA2, GPR139, GPR153, GPR157, GPR162, GPR19, GPR35, GPRC5A, GPRC5B, GPRC5C, GPRC5D, GPSM1, GPX1, GPX2, GRAMD1A, GRAMD4, GRB7, GRHL1, GRHL2, GRID2IP, GRIK5, GRIN1, GRM4, GSC, GSDMB, GUCD1, GUCY2D, GYG1, H3-3A, H3C10, HAAO, HABP4, HAGH, HAGHL, HAP1, HAPLN2, HAS3, HAUS8, HCAR2, HCAR3, HCK, HCN2, HDAC1, HDAC7, HDLBP, HEBP2, HEG1, HERC5, HES2, HES6, HHEX, HID1, HIF3A, HIRA, HKDC1, HLCS, HMGA2, HNF1A, HNF4A, HNRNPF, HOGA1, HOMEZ, HOXA11, HOXA13, HOXB2, HOXB9, HOXC11, HOXC12, HOXC13, HOXC5, HOXD1, HP, HPCAL1, HPCAL4, HPD, HPDL, HPN, HRG, HROB, HS1BP3, HS3ST6, HSD11B2, HSD17B14, HSD17B2, HSD17B6, HSF1, HSPA6, HSPA9, HSPD1, HSPE1, HTATIP2, HTR1D, HTRA3, HUNK, HYDIN, HYLS1, IDE, IDH2, IER3, IFFO1, IFFO2, IFITM1, IFITM10, IFITM2, IFITM3, IFNGR2, IFNL1, IFNL2, IFT43, IGDCC3, IGDCC4, IGF2BP2, IGF2BP3, IGFBP2, IGFBP4, IGFBP6, IGFL4, IGFN1, IGIP, IGSF9, IHO1, IKBKE, IKZF2, IKZF3, IKZF4, IL11RA, IL12RB1, IL13RA1, IL17REL, IL1RN, IL22RA1, IL27, IL6ST, ILDR1, IMPDH1, IMPDH2, INHBB, INHBC, INHBE, INPP5A, INPP5J, INSM1, INTS7, IP6K1, IPPK, IQCB1, IQGAP3, IQUB, IRF6, IRF7, IRF8, IRX3, IRX4, IRX5, ISCA2, ISG20L2, ITGA3, ITGB3, ITGB4, ITPK1, ITPR2, ITPRIPL2, IVD, IVL, JAKMIP1, JAKMIP3, JKAMP, JMJD7, JMJD8, JPH1, JPH3, JPH4, JUP, KAT7, KCNB1, KCNF1, KCNH3, KCNIP2, KCNJ10, KCNJ11, KCNJ4, KCNJ5, KCNJ9, KCNK1, KCNK3, KCNK6, KCNMA1, KCNN3, KCNN4, KCNQ1, KCNS3, KCNT1, KCP, KCTD21, KDELR2, KDF1, KDM4B, KDM5B, KHK, KIAA1549, KIF17, KIF18B, KIF1A, KIF26A, KIF4A, KIF5A, KIFC3, KISS1R, KL, KLB, KLC3, KLC4, KLF11, KLHDC7B, KLHDC9, KLHL13, KLHL21, KLHL26, KLHL36, KLK10, KLK14, KLK2, KLK4, KLK5, KLK6, KLK7, KLRC2, KLRG2, KNDC1, KNSTRN, KPNA7, KRT1, KRT13, KRT14, KRT15, KRT16, KRT17, KRT19, KRT20, KRT3, KRT4, KRT5, KRT6A, KRT6B, KRT78, KRT9, KRTAP3-1, L1CAM, LAG3, LAMB1, LAMB3, LAMP3, LAPTM4A, LARP4B, LASP1NB, LAX1, LBR, LCA5L, LCAT, LCK, LCN2, LCOR, LDHA, LDHD, LDLRAD1, LEAP2, LENG9, LFNG, LGALS1, LGALS3, LGALS4, LGALS7, LGALS7B, LGALS8, LGALS9, LHX1, LHX2, LIF, LIMD1, LIN9, LINGO1, LIPE, LIPH, LLGL2, LMAN1L, LMCD1, LMF1, LMX1B, LONP1, LOXL3, LOXL4, LPAR5, LRG1, LRP4, LRP8, LRRC10B, LRRC14B, LRRC15, LRRC26, LRRC27, LRRC4B, LRRC75A, LRRC75B, LRRC8E, LRRTM2, LRSAM1, LSG1, LSM7, LSR, LTBR, LXN, LY6D, LY6E, LY6G6C, LYG1, LYPD3, LYRM9, LZIC, MAG, MAGEA10, MAGEF1, MAGI3, MAL2, MANSC1, MAP3K1, MAP3K6, MAP4, MAP6D1, MAPK11, MAPK12, MAPK8IP2, MAPKBP1, MARVELD1, MARVELD2, MARVELD3, MAT1A, MATK, MATN2, MATN3, MAX, MBOAT1, MCCC2, MCF2L2, MCU, ME3, MED8, MEF2D, MEGF6, MERTK, MESP1, MESP2, MET, METRN, METTL18, METTL6, MEX3B, MFAP5, MFSD2A, MGAT3, MGAT5B, MGLL, MICAL1, MICU1, MID2, MIOX, MISP, MLPH, MLXIP, MMD, MMEL1, MMP16, MMP24, MMP9, MNMIP1, MNX1, MOGAT3, MORF4L2, MPI, MPP3, MPZL2, MPZL3, MR1, MRAS, MREG, MRPS6, MSANTD1, MSH2, MSMB, MST1, MST1R, MT1F, MT1X, MTA2, MTA3, MTCL2, MTERF4, MTHFD2, MTHFR, MTSS2, MUC1, MUC17, MUC2, MUC20, MUC4, MUC5B, MUCL1, MVK, MXRA7, MYADML2, MYBBP1A, MYCBP, MYD88, MYEOV, MYH14, MYL3, MYL4, MYO15B, MYO1C, MYO5C, MYO7B, MYOM3, NAA50, NACAD, NACC2, NAGS, NALF2, NANOG, NANOGP8, NANOS3, NAPSA, NAT14, NAT8, NBEAL2, NCAPG2, NCAPH, NCBP2L, NCCRP1, NCKAP1L, NCLN, NCS1, NDC1, NDFIP1, NDRG4, NDUFA5, NDUFAB1, NDUFAF3, NDUFAF6, NDUFB8, NDUFC1, NDUFC2, NECAB1, NECAB3, NEIL1, NEK2, NES, NET1, NEU4, NEURL1, NFASC, NGEF, NHERF2, NHERF4, NHLRC1, NHLRC4, NHSL3, NINJ1, NIPAL2, NISCH, NKAIN1, NKD2, NLGN2, NLGN3, NLRP6, NLRP9, NOB1, NOD1, NOTCH1, NOTCH3, NOTUM, NOVA2, NPC1L1, NPC2, NPDC1, NPHS1, NPNT, NPPA, NPR1, NR1I3, NR2F6, NR5A1, NR6A1, NRARP, NRCAM, NREP, NRG2, NRM, NRTN, NRXN2, NSMCE4A, NSUN4, NTF4, NTNG2, NTPCR, NTRK1, NUCB2, NUCLEOLIN, NUDT19, NUDT4, NUP210L, NVL, NWD1, NXPE3, OAZ2, OCEL1, OCIAD2, ODAD4, OGDHL, OLFM1, OLFM2, OMG, ONECUT3, ORC6, OSGIN2, OXER1, P2RX6, P2RY2, P3H2, P3H3, P3H4, P4HA2, PABPC1, PADI1, PADI2, PAEP, PALM, PANK2, PAQR5, PAQR6, PAX2, PBRM1, PBX1, PBX3, PBX4, PC, PCBP3, PCBP4, PCDHB10, PCDHB9, PCDHGB7, PCDHGC3, PCDHGC4, PCDHGC5, PCP2, PCYT1A, PDF, PDIA3, PDIK1L, PDK3, PDLIM4, PDXDC1, PDZD4, PEDS1, PEX11A, PEX5, PFKM, PGAP3, PGF, PGLYRP2, PGLYRP4, PHC1, PHEX, PHF12, PHF13, PHF2, PHF20, PHF21B, PHKG1, PHLDA1, PHLDA2, PHLDB3, PHYH, PIANP, PIGH, PIGM, PIGQ, PIGR, PIGS, PIGZ, PIK3CD, PIK3R3, PIP5KL1, PITPNM2, PITPNM3, PITX1, PKMYT1, PKNOX2, PKP3, PLA2G10, PLA2G4B, PLA2G4E, PLA2G4F, PLAAT3, PLAGL2, PLAU, PLAUR, PLBD1, PLCB3, PLCD1, PLCD3, PLEKHG5, PLEKHG6, PLEKHH1, PLEKHM1, PLEKHO2, PLIN5, PLK3, PLK5, PLP2, PLSCR2, PLTP, PLXNA1, PLXNB1, PLXNB2, PM20D2, PMM2, PMP2, PNMA6A, PNMT, PNP, PNRC2, PODNL1, POLD1, POLD4, POLDIP3, POLR1A, POLR2F, POLR3K, POMGNT2, POU2F3, POU5F1B, PPARG, PPCS, PPP1R14C, PPP1R18, PPP1R1B, PPP1R3G, PPP2R5B, PPP6C, PPRC1, PPT1, PRC1, PRCD, PRDM16, PRDM2, PRDX1, PRELP, PREX1, PRICKLE3, PRKAB1, PRKAR2B, PRKCD, PRKCH, PRLR, PROCA1, PROM2, PRPF19, PRR36, PRR5-ARHGAP8, PRRC1, PRSS22, PRSS3, PRSS57, PSD2, PSD4, PSMD1, PSMD2, PSME3IP1, PTGES3L, PTGES3L-AARSD1, PTGFRN, PTGIS, PTH1R, PTK6, PTK7, PTP4A2, PTPRF, PTPRH, PTPRJ, PTPRN, PTPRN2, PTPRS, PVR, PWWP2B, PYCR1, PYGO2, PYROXD2, PYY, R3HCC1, R3HDM4, RAB11FIP1, RAB11FIP3, RAB11FIP4, RAB11FIP5, RAB15, RAB19, RAB1B, RAB25, RAB29, RAB34, RAB36, RAB37, RAB3B, RAB3D, RAB40C, RAB42, RAB4A, RAB7B, RABEP1, RABIF, RAC2, RAC3, RAD54L, RALGDS, RALGPS2, RAMP1, RANBP1, RAPGEFL1, RARA, RARRES2, RASAL1, RASAL3, RASGEF1C, RASL10A, RASSF7, RBFOX3, RBL1, RBM47, RCAN3, RDH11, RDH16, RDH5, RECQL4, REEP1, REEP6, RELB, RER1, RET, RFPL2, RFX4, RGL1, RGL2, RGL3, RGS10, RGS11, RGS12, RGS16, RGS22, RHBDL1, RHCG, RHOB, RHOBTB2, RHOH, RHOU, RHPN2, RIBC2, RILPL2, RIMKLB, RIOK1, RMI2, RNASE1, RNASET2, RND1, RND2, RNF103, RNF112, RNF157, RNF207, RNF212, RNF223, RPH3A, RPL36, RPS6KA1, RPS6KA5, RRAD, RRAS2, RREB1, RRM2, RTL1, RTN3, RTN4RL1, RUNDC1, RUNDC3A, RUSC1, RXRA, RYBP, RYK, S100A1, S100A11, S100A13, S100A14, S100A3, S100A4, S100A5, S100A8, S100A9, SACK1A, SACK1E, SACK1F, SALL2, SAPCD2, SARDH, SARM1, SBK2, SBNO2, SBSN, SCAMP4, SCARB1, SCGB1D2, SCGB2A2, SCIMP, SCN1B, SCN2B, SCN4B, SCUBE3, SCYL3, SDC1, SDC3, SDC4, SDR9C7, SDS, SEC16A, SEMA3B, SEMA3F, SEMA4C, SEMA5B, SEMA6B, SERINC2, SERP1, SERPINA10, SERPINA3, SERPINA5, SERPINA6, SERPINB1, SERPIND1, SERPINF2, SETD3, SETMAR, SEZ6, SFN, SFTPA2, SFTPB, SGK1, SGSM3, SH3BGRL3, SH3BP2, SH3TC1, SHANK1, SHANK2, SHBG, SHC2, SHCBP1, SHD, SHH, SHISA4, SHISA5, SHISA7, SHISA9, SHMT1, SHOC1, SIDT1, SIGIRR, SIGLEC10, SIGLEC11, SIGMAR1, SIPA1L2, SIRAL2, SIRPA, SIRT7, SIX2, SKOR1, SKP1, SLC10A1, SLC12A5, SLC13A3, SLC13A5, SLC16A11, SLC16A13, SLC16A2, SLC16A5, SLC17A9, SLC18A2, SLC19A2, SLC1A2, SLC1A5, SLC22A17, SLC22A23, SLC22A25, SLC22A5, SLC22A9, SLC25A17, SLC25A33, SLC25A42, SLC25A43, SLC25A5, SLC26A1, SLC26A4, SLC26A6, SLC26A9, SLC28A1, SLC29A1, SLC2A1, SLC2A10, SLC2A11, SLC2A14, SLC2A4, SLC30A5, SLC35A2, SLC35D4, SLC35E1, SLC35F2, SLC38A3, SLC39A13, SLC39A6, SLC39A9, SLC44A3, SLC44A4, SLC45A1, SLC45A3, SLC46A1, SLC4A11, SLC4A2, SLC4A5, SLC4A8, SLC50A1, SLC52A2, SLC52A3, SLC5A10, SLC5A2, SLC6A1, SLC6A13, SLC6A14, SLC6A17, SLC6A9, SLC75A1, SLC7A14, SLC7A7, SLC7A9, SLC8A3, SLC9A1, SLC9A3, SLCO4A1, SLIT1, SLPI, SMAD3, SMAD6, SMAGP, SMARCE1, SMIM1, SMIM45, SMOC1, SMOC2, SMPD2, SMPD3, SMTNL2, SNAP23, SNAP47, SNAPIN, SNED1, SNRNP40, SNRPD3, SNTA1, SNX1, SNX22, SNX29, SNX32, SOCS1, SORCS2, SORD, SOX15, SOX4, SOX8, SPAG1, SPAG4, SPDEF, SPIB, SPICE1, SPINK4, SPINK8, SPINT1, SPMIP5, SPN, SPNS2, SPOCK2, SPPL2B, SPRTN, SPTBN4, SPTBN5, SPTLC2, SRC, SRCIN1, SRP9, SRPK1, SSC4D, SSC5D, SSR2, SSTR2, ST3GAL1, ST3GAL3, ST3GAL4, ST3GAL5, ST6GALNAC1, STAP2, STARD10, STAT5A, STC2, STK38, STMN1, STMND1, STRA6, STUB1, STX12, STX5, STX6, STXBP2, STYK1, SULT2A1, SULT2B1, SUSD2, SUSD3, SVOP, SYNGAP1, SYNGR1, SYNGR2, SYNJ2, SYP, SYS1, SYT17, SYT3, SYT5, SYT7, SYT8, SYTL1, TAB1, TACC2, TADA2B, TAGLN2, TAX1BP3, TBC1D2, TBC1D2B, TBC1D30, TBX1, TBX10, TBX3, TBXA2R, TC2N, TCEAL1, TCEAL3, TCEAL4, TCF19, TCF3, TCF7L1, TCTN2, TDRD10, TDRD9, TEAD3, TEKT5, TENM4, TERT, TESK2, TET1, TFEB, TFF1, TFF2, TFR2, TFRC, TG, TGFB2, TGFB3, TGFBR3L, TH, THAP4, THRA, THRSP, THSD4, THUMPD3, TIGD7, TIMM50, TIMP1, TIMP4, TINAGL1, TINCR, TIPE1, TJP3, TK1, TK2, TLDC2, TLE2, TLE3, TLE6, TLX1, TM4SF19, TM4SF4, TM9SF3, TMBIM1, TMC5, TMC7, TMCC2, TMCO4, TMED2, TMED6, TMEM106A, TMEM125, TMEM132B, TMEM141, TMEM145, TMEM150A, TMEM151A, TMEM151B, TMEM154, TMEM171, TMEM176A, TMEM178A, TMEM179, TMEM192, TMEM200B, TMEM205, TMEM210, TMEM213, TMEM222, TMEM229B, TMEM231, TMEM238, TMEM253, TMEM41A, TMEM44, TMEM45B, TMEM51, TMEM63A, TMEM79, TMEM87A, TMEM89, TMEM92, TMIE, TMPRSS13, TMPRSS2, TMPRSS4, TMPRSS9, TMT1A, TMT1B, TMUB2, TNFRSF10A, TNFRSF25, TNFSF13, TNFSF9, TNIP1, TNK2, TNNC1, TNNC2, TNNI3, TNRC6C, TNS3, TNS4, TOMM40, TOR1B, TP53I11, TP53INP1, TP53TG5, TP73, TPBGL, TPCN1, TPD52, TPSG1, TRABD, TRABD2A, TRAF3IP2, TRAF4, TRAF7, TRAPPC1, TRAPPC2B, TRH, TRIM11, TRIM17, TRIM29, TRIM36, TRIM38, TRIM45, TRIP13, TROAP, TRPC1, TRPM4, TRPM5, TRPS1, TRPV4, TSC22D3, TSPAN1, TSPAN3, TSPAN33, TSPAN4, TSPAN9, TSPEAR, TSPYL2, TSTD1, TTBK1, TTC28, TTC36, TTC38, TTC39C, TTC9B, TTF2, TTLL1, TTYH2, TUBAL3, TUBB2B, TUBB4A, TUBB4B, TUBB6, TUBG2, TULP1, TULP2, TVP23A, TXLNB, TXNDC11, TYMP, TYRO3, UAP1, UBA7, UBASH3A, UBE2C, UBE2T, UBE3C, UBQLN4, UBTD1, UCN2, UFSP2, UNC13D, UNC5A, UNC79, UNC93B1, UPB1, UPK1A, UPK3A, UPK3B, UQCC4, USH1C, USP27X, USP39, USP49, USP6, USP7, UST, UTRN, VAMP5, VASP, VAT1, VAT1L, VEGFB, VENTX, VIL1, VILL, VIM, VIPR1, VMA12, VMAC, VPS33A, VPS37C, VPS4A, VSTM2L, VTCN1, VTN, VWA1, VWCE, WASF1, WBP1L, WBP2, WDR86, WDR91, WFDC2, WFDC3, WNK2, WNK4, WNT3A, WNT9A, XKR8, XPO7, YBX2, ZAP70, ZBTB24, ZBTB42, ZBTB47, ZBTB7A, ZBTB7B, ZBTB8B, ZCCHC24, ZDHHC18, ZDHHC19, ZDHHC22, ZDHHC5, ZEB1, ZFP2, ZFP30, ZFP82, ZFR2, ZG16B, ZIC1, ZIC5, ZIK1, ZMIZ1, ZMPSTE24, ZMYND10, ZMYND11, ZNF10, ZNF107, ZNF134, ZNF135, ZNF14, ZNF16, ZNF185, ZNF20, ZNF223, ZNF229, ZNF232, ZNF233, ZNF239, ZNF253, ZNF256, ZNF257, ZNF273, ZNF296, ZNF304, ZNF319, ZNF320, ZNF329, ZNF331, ZNF334, ZNF341, ZNF347, ZNF382, ZNF385A, ZNF415, ZNF418, ZNF419, ZNF420, ZNF43, ZNF433, ZNF436, ZNF461, ZNF462, ZNF467, ZNF468, ZNF491, ZNF497, ZNF506, ZNF528, ZNF530, ZNF543, ZNF548, ZNF549, ZNF550, ZNF552, ZNF568, ZNF569, ZNF57, ZNF570, ZNF571, ZNF577, ZNF579, ZNF587, ZNF587B, ZNF600, ZNF606, ZNF607, ZNF610, ZNF615, ZNF627, ZNF648, ZNF665, ZNF671, ZNF677, ZNF678, ZNF682, ZNF691, ZNF703, ZNF726, ZNF738, ZNF750, ZNF75A, ZNF761, ZNF772, ZNF773, ZNF790, ZNF792, ZNF793, ZNF808, ZNF813, ZNF829, ZNF844, ZNF853, ZNF875, ZNF880, ZNF92, ZNF93, ZSCAN10, ZSCAN18, ZWILCH
